Paper: PMC10256788
Source: Rummagene, which extracts columns of genes from supplementary tables. Genes are given as human symbols even where the study used another organism, and not in the table's order.

Column: 41467_2023_39040_MOESM5_ESM.xlsx-5_DTU_RNA-gene
Caption: of the biological triplicates within each genotype (Supplementary Fig. 5a, b). RNA-seq analysis found **2**  Supplementary Data 2
Genes (271): ABCG1 ABR ACTG1 ADCYAP1R1 AGPAT1 AIF1 AK4 AKAP7 ALDH7A1 ANKRD9 AP2A2 APLP2 APP ARL17B ARL4A ASRGL1 ATF6B ATP5IF1 ATP5MF ATP5MK ATP6AP1 AURKB BAG6 BCAT2 BRD2 C11orf58 C1GALT1 C20orf96 C2CD3 C6orf47 CALD1 CAPN15 CARS1 CCHCR1 CD151 CD24 CDK11B CEP43 CFL1 CFLAR CHLSN CHMP2A CNN2 CNOT3 COMT CSNK1E CSNK2B CYB5A CYFIP2 DCLK1 DDR1 DENND1A DGLUCY DIDO1 DNAAF2 DOCK7 DPP6 DRAM2 DVL1 DXO DYNC1I1 EEF1D EEF1E1 EHMT2 EIF1AD EIF3A EIF5A ENAH ENDOV ETFBKMT ETFRF1 EXD3 EXOC3 FAM111B FAM162A FAM227B FAN1 FASTKD1 FBXO31 FGFR1 FKBPL FOXP1 FUS GNAS GOLGA6L10 GOSR1 GPANK1 GPATCH2L GPI GPR162 GPX4 GSTZ1 GTF2H2 GTF2H4 GULP1 H2AZ2 HACD3 HIC2 HINT1 HLA-A HLA-B HLA-C HLA-DPB1 HLA-DQB1 HLA-DRB1 HLA-DRB3 HNRNPAB HNRNPD HNRNPH1 HSD17B4 HSPA1A HSPA1B HYDIN IFI27L1 IFITM2 INVS IP6K2 IQCC IRF3 IST1 ITGB1BP1 ITSN1 KANSL1 KIAA1328 KRT8 LARP6 LIN28A LRRC37A LRRC37A2 LSM14A MAPT MAST1 MDH2 MED16 MEST METTL6 METTL8 MFGE8 MGST1 MICA MICAL1 MICB MMADHC MORF4L1 MPI MRE11 MRPL45 MRPL9 MRPS25 MTHFSD MUC4 MYO10 NANOGP8 NAP1L4 NDUFS5 NGEF NOMO1 NOP16 NPIPA5 NQO2 NRXN3 NUDT16 NUDT4 NUTM2D OBSCN OBSL1 OSGIN2 OXCT1 OXR1 PBX2 PCDH1 PDCD2 PDE11A PDHA1 PDXDC1 PFDN1 PFDN5 PLEKHM1 PMF1 POLD4 POLR1H POLR2E POU5F1 PPP1R11 PPP1R7 PRR3 PRRC2A PRXL2A PTK7 RAB11FIP2 RACK1 RALB RASIP1 RBPMS RHOC RIMKLB RPE RPL36 RPP21 RPS2 RPS3A RPS9 RTKN2 RXRB S1PR3 SACK1F SCGB3A2 SCOC SIN3B SKIC2 SLC11A2 SLC2A8 SLC34A2 SLC3A2 SLC52A3 SMIM10L1 SNED1 SNRPC SNX5 SOCS2 SREK1 SSU72 SYNGR1 TAP2 TCEA2 TCF19 TCFL5 THEM4 THYN1 TMBIM6 TMED3 TMEM216 TMPRSS13 TNFAIP8 TNNC2 TNXB TPM2 TRIM16 TRIM26 TRIM27 TRIM73 TRIOBP TUBB TUBB6 TUT1 TVP23B UBC UBE2L3 UCHL1 UEVLD ULK3 UQCC1 VARS1 VARS2 VPS52 WASHC2C WRNIP1 ZBTB12 ZMYND8 ZNF107 ZNF169 ZNF195 ZNF235 ZNF419 ZNF623 ZNF626 ZNF678 ZNF707 ZNF98 ZNG1A ZSCAN18

Column: 41467_2023_39040_MOESM5_ESM.xlsx-6_DE_proteins-name
Caption: of the biological triplicates within each genotype (Supplementary Fig. 5a, b). RNA-seq analysis found **2**  Supplementary Data 2
Genes (995): AACS AAR2 AARS2 AASS ABI2 ACAA2 ACACA ACIN1 ACO1 ACO2 ACSL3 ACTB ACTC1 ACTN1 ACTN4 ACTR3 ADD1 ADH5 ADNP ADPGK ADSL AFG3L2 AGL AGPS AHNAK AIMP2 AIP AK4 AKAP1 AKAP12 ALDH1B1 ALDH3A2 ALDH7A1 ALDH9A1 ALG1 ANK2 ANKZF1 ANP32B ANXA1 ANXA11 ANXA2 ANXA7 AP1M2 AP2A2 AP3S1 APEH API5 APIP APOE APOO APPL1 ARCN1 ARFGEF1 ARG2 ARHGDIA ARID3B ARMC6 ARMCX1 ARMCX2 ARPC5L ASAH1 ASH2L ASNS ATAD3A ATG5 ATL3 ATOX1 ATP13A1 ATP1B1 ATP1B3 ATP2B1 ATP2C1 ATP5PB ATP5PO ATP6V1B2 BACC1 BAG5 BAX BAZ1A BAZ2A BCAR1 BCAT1 BCL2L13 BET1 BET1L BIRC6 BLMH BLVRB BOD1 BPNT1 BPTF BRD4 BTF3 BUB1 BZW2 C1QBP CAAP1 CACNA2D1 CALB1 CALU CAMKV CAND1 CAPN1 CAPNS1 CASP3 CBR3 CBX2 CC2D1A CCDC124 CCDC137 CCNB1 CCS CCT2 CCT3 CCT5 CCT6A CCT7 CCT8 CD276 CD2AP CD320 CD9 CDC123 CDCA5 CDK1 CDK11B CDK5RAP3 CENPH CERT1 CFL2 CGN CGNL1 CHCHD2 CHCHD4 CHEK2 CHLSN CHMP1A CHMP4A CHORDC1 CIAPIN1 CKAP2 CKB CKMT1A CLASP1 CLDN6 CLIC1 CLINT1 CLPP CLPTM1 CLUH CMPK1 CNBP CNDP2 CNN1 CNN2 CNN3 CNOT12 CNOT2 CNOT8 CNPY3 COA4 COA7 COG3 COL6A1 COMMD9 COPA COPB1 COPB2 COPS7B COQ8A CORO1B COTL1 COX5A COX5B COX6C COX7A2 CPD CPNE1 CPSF6 CPT1A CRABP1 CRABP2 CRKL CRMP1 CRYM CRYZ CS CSRP1 CSTF2T CTH CTNNA1 CTNNB1 CTNND1 CTPS2 CTSB CTSC CTSD CTTN CYB5A CYB5R2 CYP2S1 DAP3 DARS1 DBI DBNL DCPH1 DCPS DCTN1 DCTN2 DCXR DDAH2 DDT DDX1 DDX23 DDX39A DDX46 DDX5 DDX51 DDX56 DEK DERL1 DHCR24 DHFR DHX34 DIAPH1 DLG3 DNAAF2 DNAJB6 DNAJC19 DNAJC2 DNAJC3 DNMT1 DNMT3A DNMT3B DOCK7 DOHH DPH6 DPP3 DPYSL2 DPYSL3 DPYSL5 DRAP1 DSP DTYMK DUSP3 DUT DYNC1H1 DYNLL1 EBP ECH1 ECI1 ECI2 EDC4 EEA1 EEF1B2 EEF1G EFHD2 EHD4 EIF1 EIF2AK2 EIF2D EIF4A2 EIF4E EIF4E2 EIF5A ELAC2 ELAVL1 ELOA ELOB ELP3 EMC1 EMC7 EMD ENO1 ENO2 ENSA EPB41 EPHA1 EPPK1 ERBB2 ERGIC1 ERI1 ERLIN2 ERP29 ESYT1 EWSR1 EXOSC5 EXOSC6 EXOSC9 FAH FAHD2A FAM162A FARP1 FASN FASTKD2 FBXO22 FDFT1 FHL1 FHL2 FHL3 FHOD1 FIS1 FKBP1A FKBP5 FKBP8 FLII FLNA FLNC FNBP1 FNBP1L FSCN1 FSD1 FSTL1 FTL GAA GALE GALNT7 GANAB GAR1 GCDH GDI2 GFM1 GFPT1 GFPT2 GGH GHITM GINS3 GJA1 GLA GLB1 GLDC GLMN GLS GM2A GMNN GMPS GNAO1 GNB2 GNL3L GNPDA1 GOLIM4 GOLPH3 GOLPH3L GOLT1B GOT1 GOT2 GPHN GPT2 GRB2 GRSF1 GSPT2 GSS GSTK1 GSTO1 GSTP1 GTF2I GTF3C1 GTF3C2 GTF3C5 GYG1 H1-0 H1-1 H1-10 H1-4 H1-5 H3C15 H4C1 HACL1 HACL2 HADH HADHA HADHB HDDC2 HDGF HDLBP HEATR3 HELLS HEXB HEXIM1 HGH1 HGS HK2 HM13 HMGA2 HMGB1 HMGB2 HMGB3 HMGCS1 HMOX1 HNRNPH3 HNRNPLL HOMER1 HPRT1 HS1BP3 HSD17B4 HSP90AA1 HSP90B1 HSPA14 HSPA2 HSPA8 HSPB1 HSPH1 IDH3B IFITM3 IFT27 IGBP1 IGF2BP1 IGF2BP2 IGFBP2 IMP4 IMPDH1 INA INF2 INS INTS7 IPO4 IPO5 IQGAP2 IRF2BPL IRF3 IRGQ ISOC1 ISY1 ITGA6 ITGB5 ITM2C ITPA ITPK1 IVD IVNS1ABP JMJD1C JPT1 KDM3B KIF11 KIF1A KIF20A KIF21A KIF5B KIF5C KIFBP KLC1 KPNA3 KPNA4 KRAS KRI1 KRT18 KTN1 L1TD1 LACTB2 LAMB1 LAMB2 LAMC1 LAMP2 LANCL1 LDHA LGALS1 LIMS1 LIPA LMAN2L LMNA LMNB2 LONP1 LRRC47 LRRN1 LSM14A LSM6 LTA4H LZTFL1 MACROH2A1 MACROH2A2 MAN2B1 MANF MAP1B MAP2 MAP2K6 MAP4 MAP7D1 MAPK14 MARCKS MAT2A MCL1 MCRIP1 MDC1 MDH1 MDH2 METTL1 MFF MFGE8 MGME1 MGMT MGST1 MICAL1 MIF MIS18A MKI67 MLEC MLH1 MOB1A MORF4L1 MOV10 MPRIP MRFAP1 MRPL12 MRPL17 MRPL24 MRPL32 MRPL38 MRPL39 MRPL4 MRPL44 MRPL49 MRPL58 MRPS2 MRPS23 MRPS27 MRPS9 MRRF MSI1 MSMO1 MSN MTA3 MTAP MTHFD1 MTHFD1L MTHFD2 MTOR MVD MVK MYCBP MYDGF MYL9 MYO1E MYO5A MYO6 NAE1 NAF1 NALCN NAMPT NANS NAP1L4 NAPRT NAV1 NCAPD2 NCBP3 NCDN NCK2 NCLN NDUFAB1 NDUFAF2 NDUFS4 NDUFS5 NEDD8 NELFE NES NGDN NHERF1 NHP2 NIFK NIPSNAP1 NIT2 NLE1 NME4 NNT NOB1 NOL11 NOL7 NOL9 NOMO1 NOP2 NOP53 NOSIP NOVA2 NPC2 NPEPPS NPM1 NPTN NQO2 NRAS NSFL1C NT5C NT5DC2 NTMT1 NUDCD1 NUDCD3 NUDT1 NUDT15 NUDT5 NUMA1 NVL NXN OAT OCIAD2 OGA OGFOD1 OSBP OSBPL1A OXSR1 P4HA1 PACSIN2 PAFAH1B1 PAFAH1B3 PAIP1 PAIP2 PAK1 PAK2 PALM2AKAP2 PARK7 PATL1 PCBP1 PCCA PCF11 PCK2 PCLAF PCMT1 PDAP1 PDCD4 PDCD6 PDCD6IP PDE12 PDHX PDIA4 PDLIM1 PDLIM5 PDLIM7 PDPR PDS5B PDXDC1 PELP1 PFDN1 PFDN2 PFDN5 PFKL PFKP PGD PGK1 PGLS PGM1 PGM2 PGM2L1 PGRMC2 PHB1 PHB2 PHGDH PHPT1 PICALM PIN4 PINX1 PIP4K2A PIR PITRM1 PKM PKP2 PLD3 PLEC PLEKHA5 PLIN3 PMM2 PMPCB PNP PODXL POLR1A POLR1B POLR1C POLR1E POLR1G POLR2I POLR2K POMP POR POU5F1 PPA1 PPAT PPFIBP1 PPIB PPIF PPIL3 PPM1B PPM1G PPME1 PPP1R12A PPP1R21 PPP1R7 PPP2R1A PPP2R1B PPP2R2A PPP3CA PPT1 PPWD1 PRCC PRDX2 PRDX3 PRDX6 PRIM1 PRIM2 PRKAR2A PRKAR2B PRKRA PRMT3 PROM1 PRORP PRP4K PRPF6 PRPS1 PRXL2A PSAP PSMD10 PSME3 PSMF1 PSPC1 PTCD3 PTGES2 PTK7 PTPN1 PUS1 PWP1 PYCR2 PYGB PYGL QPRT QSOX2 RAB14 RAB34 RAB5C RABGAP1 RABL6 RAC1 RAN RAP2C RB1CC1 RBBP5 RBM10 RBM27 RBM3 RBM42 RBM47 RBM6 RBP1 RBPMS RBPMS2 RC3H2 RCN1 RCN3 REEP5 REXO2 RHEB RHOA RIC8A RIDA RNASEH2A RNASEH2C ROR1 RPA3 RPAP3 RPL19 RPL26L1 RPL35A RPLP1 RPRD1A RPS10 RPS20 RPS23 RPS27A RPS28 RSRC2 RTCA RTN3 SAAL1 SACM1L SALL2 SARNP SART3 SCAMP2 SCLY SCP2 SCRIB SCRN1 SDAD1 SDCBP SEC24C SEC24D SEC31A SELENBP1 SELENOI SERPINB9 SERPINH1 SFN SFRP1 SH3BGRL SH3BP1 SH3GLB1 SHMT1 SHPK SIRT1 SIX3 SKA3 SKIC2 SLC1A5 SLC25A1 SLC25A22 SLC29A1 SLC2A1 SLC35A4 SLC38A2 SLC3A2 SLC44A2 SLC4A7 SLC6A6 SLC7A5 SMAD2 SMARCD2 SMC2 SMC4 SMN1 SMNDC1 SMPDL3B SND1 SNRPA1 SNRPD2 SNTB2 SNX2 SNX5 SNX9 SOD1 SORD SORL1 SOX2 SPAG9 SPART SPATS2L SPC25 SPDL1 SPIN1 SPTAN1 SPTBN1 SPTBN2 SQSTM1 SRFBP1 SRI SRP9 SRRM1 SRSF1 SRSF10 SRSF6 SSB SSR1 SSR4 SSU72 ST13 STIP1 STK39 STMN1 STRBP SUCLA2 SUMO1 SUPT6H SYMPK SYNE2 TACC3 TAF15 TAGLN TAMM41 TARS1 TBCA TBCD TBCE TBL1XR1 TCEA1 TCEAL4 TCP1 TES TEX10 TF TFB2M TFCP2 TFG TFRC THAP11 THOC2 THRAP3 THYN1 TIMM44 TIMM8A TIMM8B TKFC TMED2 TMED7 TMEM43 TMOD3 TMPO TMSB4X TNIK TOE1 TP53BP1 TPI1 TPM1 TPM3 TPMT TPP1 TPR TPT1 TRAP1 TRIM2 TRIM25 TRIM28 TRIP12 TRMT1 TRMT112 TRMT61A TSFM TSN TSNAX TSR1 TUBA1A TUBA4A TUBB3 TUBB4A TUBB6 TWF1 TXN TXNDC12 U2AF1 UBA1 UBAP2 UBE2A UBE2G1 UBE2H UBE2I UBE2N UBE2S UBE2V1 UBE4A UBLCP1 UCHL1 UCK2 UFC1 UFD1 UFM1 UGDH UNC5CL UNG UPF2 UQCRQ URB2 UROD USP11 USP7 UTF1 UTP18 UTRN VAMP3 VAPA VARS1 VASP VAT1L VBP1 VCL VCP VIM VIRMA VPS26A VPS33B VPS37B VPS4A VRTN VTA1 VWA5A WDR1 WDR18 WDR5 WDR82 WNK1 XAB2 XPNPEP3 XRCC4 XTBD1 YRDC YTHDC2 YWHAQ YWHAZ YY1 ZC3HAV1 ZC3HC1 ZCCHC8 ZFAND5 ZFAND6 ZGPAT ZMYM2 ZNF326 ZNF598 ZNF622 ZNF638 ZNF787 ZNF845 ZNG1A ZYX

Column: 41467_2023_39040_MOESM5_ESM.xlsx-8_Common_DE_genes-proteins-Unnamed_0
Caption: of the biological triplicates within each genotype (Supplementary Fig. 5a, b). RNA-seq analysis found **2**  Supplementary Data 2
Genes (349): AACS AASS ACACA ACTC1 ACTN4 ADD1 AFG3L2 AGPS AHNAK AK4 AKAP1 AKAP12 ALDH1B1 ALDH3A2 ALDH9A1 ANK2 ANP32B ANXA11 ANXA2 AP2A2 APOE ARG2 ARHGDIA ASAH1 ATP13A1 ATP1B1 ATP1B3 ATP2B1 ATP5PB BAG5 BAZ1A BCAT1 BCL2L13 BLMH BLVRB BRD4 BUB1 BZW2 CACNA2D1 CALB1 CALU CAPN1 CASP3 CBR3 CCS CCT6A CD2AP CDK11B CFL2 CGN CGNL1 CHCHD2 CHMP1A CHORDC1 CKB CKMT1A CLASP1 CLDN6 CLINT1 CMPK1 CNN1 CNN2 CNN3 COL6A1 COMMD9 COPB2 COQ8A COTL1 COX5B CPNE1 CPT1A CRABP1 CRMP1 CRYM CTSB CTSC CTTN CYP2S1 DBNL DCPS DDT DDX23 DEK DHCR24 DIAPH1 DNAAF2 DNAJB6 DPP3 DPYSL2 DPYSL3 DPYSL5 DSP DTYMK DYNLL1 ECH1 EDC4 EEA1 EFHD2 EHD4 EIF4E EMD ENO1 ENSA EPHA1 EPPK1 ERGIC1 EXOSC9 FAH FARP1 FASN FHL1 FKBP5 FKBP8 FLII FNBP1 FSCN1 FSD1 FTL GAA GALE GALNT7 GDI2 GFPT1 GFPT2 GGH GHITM GJA1 GLB1 GLDC GLS GNB2 GNPDA1 GOLIM4 GOT2 GPHN GRB2 GSTK1 GSTO1 GSTP1 GTF2I GYG1 H1-1 HACL1 HADH HADHA HADHB HGS HMGA2 HMGB3 HPRT1 HSD17B4 HSP90AA1 HSP90B1 HSPA2 HSPH1 IFITM3 IFT27 IMPDH1 INA INF2 IQGAP2 IRF2BPL ISOC1 ITGA6 ITGB5 ITPA JPT1 KIF11 KIF21A KIF5C KLC1 KTN1 LAMB1 LAMB2 LAMC1 LGALS1 LIMS1 LMNB2 LRRC47 LRRN1 LTA4H MACROH2A1 MACROH2A2 MAN2B1 MANF MAP2 MAP7D1 MAPK14 MCRIP1 MFGE8 MGMT MIF MLEC MRPL39 MRPL58 MRPS27 MSI1 MSN MTAP MTOR MYL9 MYO1E MYO5A MYO6 NAE1 NANS NAP1L4 NAV1 NCBP3 NCK2 NDUFAB1 NDUFAF2 NME4 NOVA2 NPEPPS NUDCD1 NUDT15 NUMA1 OAT PACSIN2 PAK2 PATL1 PCK2 PCLAF PCMT1 PDCD6 PDCD6IP PDIA4 PDLIM1 PFDN5 PFKP PGD PGLS PGM2L1 PHB2 PHPT1 PIN4 PIP4K2A PIR PKM PLIN3 PMM2 PNP PODXL POU5F1 PPA1 PPFIBP1 PPIL3 PPME1 PPP1R21 PPP2R1B PRDX2 PRDX6 PRKAR2B PROM1 PRPF6 PRXL2A PSAP PSMF1 PTCD3 PYGL RAB14 RBBP5 RBM47 RBP1 RCN3 RIDA RNASEH2A RPA3 RPAP3 RPL26L1 RPS20 RPS27A RSRC2 RTN3 SALL2 SART3 SCAMP2 SCRIB SCRN1 SDCBP SEC24C SEC24D SEPTIN11 SFN SFRP1 SH3BGRL SIX3 SLC1A5 SLC29A1 SMC2 SMNDC1 SMPDL3B SND1 SNX9 SOD1 SORD SPAG9 SPART SPIN1 SPTBN2 SUCLA2 SYMPK SYNE2 TAF15 TAMM41 TBCA TBCE TCEA1 TCP1 TES TFRC THRAP3 TIMM8B TMOD3 TMPO TMSB4X TNIK TP53BP1 TPM1 TPM3 TRAP1 TRIM2 TRIP12 TSN TUBA1A TUBB3 TUBB6 TXN UBE2G1 UGDH UROD USP7 UTF1 VAMP3 VARS1 VAT1L VIM VPS37B VRTN VWA5A WDR5 XTBD1 YTHDC2 YWHAZ ZC3HAV1 ZCCHC8 ZFAND5 ZNG1A
